Source: Rummagene, which extracts columns of genes from supplementary tables. Genes are given as human symbols even where the study used another organism, and not in the table's order.

Genes (12): MYC AKT1 MAPK1 ESR2 JUN BCL2 STAT3 SRC TP53 MAPK3 RELA TNF
Column: medi-104-e41620.nxml-Table_3-Target

Genes (9): MYC AKT1 ESR2 MAPK3 BCL2 JUN TP53 TNF RELA
Column: medi-104-e41620.nxml-Table_4-Ligand

Paper: PMC11856895
